Paper: PMC10326446
Gene lists read by software from the paper's tables and supplementary files (Rummagene). Names were converted to human gene symbols, whatever the organism studied; row order is not kept.

Column: mmc1.xlsx-PBMC-TNK; mmc1.xlsx-Kidney-TNK; mmc1.xlsx-Lung-TNK
Genes (15): CD27, CD3D, CD3E, CD3G, CD4, CD8A, CD8B, FOXP3, GNLY, IL7R, KLRF1, NCAM1, NKG7, TIGIT, TNFRSF18

Column: mmc1.xlsx-PBMC-BPC
Genes (17): BCL11A, CD19, CD24, CD37, CD72, CD79A, CD79B, CR2, FCRL1, FCRL2, FCRL5, FCRLA, JCHAIN, MS4A1, MZB1, SPIB, TNFRSF17

Column: mmc1.xlsx-PBMC-MPh; mmc1.xlsx-Kidney-Mac
Genes (11): CD14, CD1C, CD4, FCGR3A, FCN1, ITGAM, ITGAX, LYZ, MARCO, MS4A7, VCAN

Column: mmc1.xlsx-PBMC-HSC
Genes (6): CD34, CLEC9A, HOPX, PROM1, SOX4, SPINK2

Column: mmc1.xlsx-PBMC-Neut
Genes (9): CPA3, FCER1A, FCGR3B, IFITM2, MPO, MS4A2, S100A8, S100A9, TPSAB1

Column: mmc1.xlsx-PBMC-TNK-TC
Genes (12): CD27, CD3D, CD3E, CD3G, CD4, CD8A, CD8B, FOXP3, GNLY, IL7R, NKG7, TIGIT

Column: mmc1.xlsx-PBMC-TNK-NK
Genes (14): CD7, CX3CR1, FCER1G, FCGR3A, FGFBP2, GNLY, KLRC1, KLRC2, KLRD1, KLRF1, NCAM1, NCR1, NKG7, POGLUT2

Column: mmc1.xlsx-PBMC-TC-T_CD4; mmc1.xlsx-PBMC-TC-T_CD8
Genes (5): CD3D, CD4, CD8A, CD8B, IL7R

Column: mmc1.xlsx-PBMC-MPh-Mac
Genes (12): CD14, CD68, CDKN1C, FCGR1A, FCGR2A, FCGR3A, ITGAM, ITGAX, LYZ, MRC1, MS4A7, RHOC

Column: mmc1.xlsx-PBMC-MPh-Mon_CD14
Genes (7): CD14, CD68, CDKN1C, FCGR3A, LYZ, MS4A7, RHOC

Column: mmc1.xlsx-PBMC-MPh-Mon_CD16
Genes (5): CD14, CD68, FCGR3A, LYZ, MS4A7

Column: mmc1.xlsx-PBMC-BPC-B_Naive
Genes (8): CD24, CD27, CD69, CD72, MME, MZB1, PRDM1, XBP1

Column: mmc1.xlsx-PBMC-BPC-Plasma
Genes (7): CD24, CD69, CD72, JCHAIN, MZB1, PRDM1, XBP1

Column: mmc1.xlsx-Heart-CMC
Genes (5): MYH6, MYL4, MYL7, NPPA, TNNT2

Column: mmc1.xlsx-Heart-CF
Genes (7): C7, COL1A1, DCN, GSN, LUM, PDGFRA, TCF21

Column: mmc1.xlsx-Heart-Hepa
Genes (20): AFP, AMBP, APOA2, APOC3, ASGR1, CDH1, FGA, FGB, FGFR4, FGG, FOXA1, FOXA2, FOXA3, HHEX, HNF4A, KRT18, KRT8, LRP5, TAGLN, UCP2

Column: mmc1.xlsx-Heart-SMC
Genes (5): ACTA2, CALD1, MYH11, NOTCH3, TAGLN

Column: mmc1.xlsx-Heart-Mac
Genes (25): C1QA, C1QC, CD14, CD163, CD4, CD68, CD86, CSF1R, DUSP1, DUSP2, FCER1G, FCGR3A, GPR183, ITGAM, ITGAX, LYZ, MARCO, MRC1, MS4A7, PTPRC, S100A8, S100A9, TAGLN, TLR2, VSIG4

Column: mmc1.xlsx-Heart-Endo
Genes (8): AQP7, CDH5, FABP4, KDR, NPR3, PECAM1, PLVAP, VWF

Column: mmc1.xlsx-Kidney-Endo
Genes (15): ADGRL4, CDH5, EMCN, ENG, EPCAM, GJA5, KDR, NOTCH4, PECAM1, PLVAP, PTPRB, SEMA3G, SLC14A1, TEK, TGFBR2

Column: mmc1.xlsx-Kidney-Epit
Genes (7): ANPEP, AQP1, SLC13A3, SLC16A9, SLC17A3, SLC22A7, SLC22A8

Column: mmc1.xlsx-Kidney-B
Genes (5): CD19, CD79A, CD79B, JCHAIN, MS4A1

Column: mmc1.xlsx-Lung-MPh
Genes (10): CD14, CD1C, CD4, FCGR3A, FCN1, ITGAM, ITGAX, LILRB2, MS4A7, VCAN

Column: mmc1.xlsx-Lung-BPC
Genes (13): CD27, CD38, CD79A, CD79B, DERL3, EAF2, FCRL5, JCHAIN, MS4A1, MZB1, SLAMF7, TNFRSF17, VPREB3

Column: mmc1.xlsx-Lung-Neut
Genes (5): FCGR3B, G0S2, LILRA5, S100A12, S100A8

Column: mmc1.xlsx-Lung-Baso
Genes (12): CD63, CLC, CPA3, GATA2, GCSAML, HDC, IL3RA, IL4, MS4A2, MS4A3, TCN1, TPSAB1

Column: mmc1.xlsx-Lung-Endo
Genes (9): ACKR1, CA4, CD34, EGFL7, EMCN, FLT1, KDR, TEK, VWF

Column: mmc1.xlsx-Lung-AC
Genes (11): ANPEP, CD34, DPT, GFPT2, LUM, MFAP5, PCOLCE2, PDGFRA, SCARA5, UAP1, VIT

Column: mmc1.xlsx-Lung-Fibro
Genes (8): COL3A1, COL5A2, FN1, LRP1, LUM, PDGFRA, SCARA5, TCF21

Column: mmc1.xlsx-Lung-MC
Genes (11): C1S, C2, CALB2, CFB, GAS1, HAS1, MEDAG, MSLN, UPK3B, VCAM1, WT1

Column: mmc1.xlsx-Lung-PC
Genes (8): CDH6, COX4I2, COXFA4L2, CSPG4, KCNK3, PDGFRB, RGS5, TRPC6

Column: mmc1.xlsx-Lung-SMC
Genes (10): ACTA2, ACTG2, ATP1A2, CALD1, DES, MYH11, NOTCH3, PLN, TAGLN, TNNT2

Column: mmc1.xlsx-Lung-LCC
Genes (5): CAPS, CCDC78, FOXJ1, TP73, TUBB1

Column: mmc1.xlsx-Lung-GSM
Genes (10): ANPEP, BPIFB1, EPCAM, IL10, LTF, MUC5AC, MUC5B, SCGB1A1, SCGB3A1, SPDEF

Column: mmc1.xlsx-Lung-PI
Genes (6): ASCL3, ATP6V1G3, BSND, CFTR, FOXI1, HEPACAM2

Column: mmc1.xlsx-Lung-Basal
Genes (9): AQP3, CYP24A1, DAPL1, EYA2, KRT14, KRT15, KRT17, KRT5, TP63

Column: mmc1.xlsx-Lung-CC
Genes (5): CYP2B6, MGP, SCGB3A2, SFTPC, SFTPD

Column: mmc1.xlsx-Lung-ATC
Genes (9): AGER, ALOX15B, CAV1, CAV2, CLDN18, CSF3R, LRRK2, ROS1, SFTPA1
